Paper: PMC8237389
Source: Rummagene, which extracts columns of genes from supplementary tables. Genes are given as human symbols even where the study used another organism, and not in the table's order.

Column: mmc2.xlsx-DEGs_up_in_uF-DEGs_over-expressed_in_microfluidics_at_D21_of_differentiation_from_hiPSCs; mmc2.xlsx-DEGs_up_in_uF-Unnamed_2
Caption: 1C, where hierarchical clustering indicates 115 genes upregulated in μF and 40 genes downregulated (**Data S1**)  Data S1. RNA-Sequencing Data Analysis, Related to Figure 1
Genes (107): ACTC1, AKR1C1, AKR1C2, AKR1C3, ALDH1A1, ARG2, ASNS, ATF4, BCL6, C11orf96, CA8, CAB39L, CALB2, CDC25B, CNNM1, CRYAB, CTH, CYGB, CYP1A1, CYP51A1, DDIT4, DDX3X, DUOX2, DUSP5, EDNRB, ELOVL5, ELP1, ENPP1, ENPP2, FGF2, FIBIN, FOS, GPER1, HBE1, HBG1, HBZ, HCAR2, HCAR3, HGD, HSBP1L1, HSD17B11, HSD3B1, IDI1, IL18BP, INMT, INSIG1, KCNJ13, KCNK12, LIPA, LSS, LURAP1L, MCOLN2, MGAT4A, MMD, MRPS6, MT1G, MVD, MYH15, MYLIP, NADK2, NDRG2, NEDD4, NEU4, NFKBIA, NQO1, NUPR1, P3H2, PARD6B, PDE5A, PF4, PGC, PIM3, PLCXD3, PROK1, PRRG4, PTN, RAB17, RAB42, RETREG1, S100P, SAA1, SC5D, SELENOP, SERPINB9, SLC15A2, SLC1A3, SLC2A1, SLC38A2, SLC5A12, SLC7A11, SLC7A2, SLC7A4, SLN, SLPI, SPIN4, SPP1, SSTR2, SUSD4, SYT10, TGFBR3, TMEM97, TP53INP1, TRIB3, TRIM63, TSC22D3, UGT3A1, VEGFA

Column: mmc4.xlsx-hiPSCs_All-Unnamed_1
Caption: well-known hepatic specific function-related pathways “gluconeogenesis,” ”glycolysis,” regulation of cholesterol biosynthesis,” and ”glucose metabolism” (**Data S3**)  Data S3. Lysate Proteomic Data Analysis, Related to Figure 2
Genes (2216): A2M, AACS, AARS1, AARS2, AASDHPPT, AASS, ABAT, ABCD3, ABCE1, ABCF1, ABHD10, ABHD11, ABHD12, ABHD6, ABRACL, ABRAXAS2, ACAA1, ACAA2, ACACA, ACADM, ACADS, ACADSB, ACADVL, ACAT1, ACAT2, ACBD3, ACLY, ACO1, ACO2, ACOT13, ACOT2, ACOT7, ACOT9, ACOX1, ACP1, ACP2, ACSF2, ACSL3, ACSL4, ACSS2, ACTC1, ACTL6A, ACTN1, ACTN4, ACTR1A, ACTR2, ACTR3, ACY1, ADA, ADAM10, ADAM9, ADAR, ADD1, ADD3, ADH5, ADH7, ADI1, ADK, ADPGK, ADPRS, ADRM1, ADSL, ADSS2, AFDN, AFG3L2, AFP, AGFG1, AGK, AGL, AGPAT1, AGPS, AGRN, AHCY, AHCYL1, AHNAK, AHSA1, AHSG, AIFM1, AIMP1, AIMP2, AIP, AK1, AK2, AK3, AK4, AK6, AKAP12, AKR1A1, AKR1B1, AKR1B10, AKR1C1, AKR1C3, AKR1D1, AKR7A2, ALDH16A1, ALDH18A1, ALDH1A1, ALDH1B1, ALDH2, ALDH3A2, ALDH4A1, ALDH5A1, ALDH6A1, ALDH7A1, ALDH9A1, ALDOA, ALDOC, ALG2, ALPL, ALYREF, AMDHD2, AMN, AMPD2, ANKFY1, ANKMY2, ANKRD17, ANO10, ANP32A, ANP32B, ANP32E, ANXA1, ANXA11, ANXA2, ANXA3, ANXA4, ANXA5, ANXA6, ANXA7, AP1B1, AP1G1, AP1M1, AP1S1, AP2A1, AP2A2, AP2B1, AP2M1, AP3B1, AP3D1, AP3M1, AP3S1, APAF1, APEH, APEX1, API5, APLP2, APMAP, APOA1, APOA2, APOA4, APOB, APOC1, APOC3, APOE, APOO, APP, APPL1, APPL2, APRT, ARCN1, ARF1, ARF3, ARF4, ARF5, ARF6, ARFGAP1, ARFGAP3, ARFGEF1, ARFIP1, ARFIP2, ARHGAP1, ARHGAP17, ARHGAP35, ARHGDIA, ARHGEF2, ARHGEF7, ARID1A, ARID3A, ARID3B, ARL1, ARL15, ARL2BP, ARL3, ARL6IP1, ARL6IP5, ARMCX3, ARPC1B, ARPC2, ARPC3, ARPC4, ARPC5, ARPC5L, ARSA, ASAH1, ASH2L, ASL, ASMTL, ASNS, ASPH, ASRGL1, ASS1, ATAD3A, ATAD3B, ATG3, ATG4B, ATIC, ATL2, ATOX1, ATP1A1, ATP1B1, ATP2A2, ATP2B1, ATP2B4, ATP5F1A, ATP5F1B, ATP5F1C, ATP5F1D, ATP5ME, ATP5MF, ATP5MG, ATP5PB, ATP5PD, ATP5PF, ATP5PO, ATP6V0A1, ATP6V0D1, ATP6V1A, ATP6V1B2, ATP6V1C1, ATP6V1E1, ATP6V1F, ATP6V1G1, ATP6V1H, ATXN10, ATXN2L, B4GALT1, BABAM1, BAG3, BAG6, BANF1, BASP1, BAX, BCAM, BCAP31, BCAS2, BCCIP, BCLAF1, BCR, BDH2, BET1L, BID, BIN1, BLMH, BLVRA, BLVRB, BOLA2, BPHL, BPNT1, BPNT2, BRK1, BSDC1, BSG, BTF3, BUB3, BZW1, BZW2, C17orf75, C1QBP, C2orf72, CA2, CA4, CAB39, CAD, CADM1, CALD1, CALM1, CALR, CALU, CAMK2D, CAND1, CANX, CAP1, CAP2, CAPG, CAPN1, CAPN2, CAPNS1, CAPRIN1, CAPZA1, CAPZA2, CAPZB, CARHSP1, CARM1, CARS1, CARS2, CASP3, CAST, CBR1, CBX1, CBX3, CBX5, CCAR1, CCAR2, CCDC47, CCDC8, CCNK, CCS, CCT2, CCT3, CCT4, CCT5, CCT6A, CCT7, CCT8, CD276, CD2AP, CD59, CD81, CD99, CDC37, CDC42, CDC50A, CDC5L, CDH1, CDH2, CDK2, CDK2AP1, CDK5, CDK6, CDKN1C, CDKN2AIP, CDS2, CDV3, CELF1, CEP162, CEP43, CERS2, CERT1, CETN2, CFL1, CFL2, CGN, CHCHD3, CHD4, CHID1, CHMP4B, CHMP5, CHMP7, CHTOP, CIRBP, CISD1, CISD2, CKAP4, CKAP5, CKB, CKMT2, CLASP1, CLCN5, CLDN6, CLIC1, CLIC4, CLINT1, CLIP1, CLPTM1, CLPX, CLTA, CLTC, CLU, CLUH, CMBL, CMPK1, CNBP, CNDP2, CNN2, CNN3, CNOT1, CNOT12, CNOT2, CNOT3, CNP, CNPY2, CNPY3, COASY, COG4, COL18A1, COLGALT1, COMMD1, COMT, COPA, COPB1, COPB2, COPE, COPG1, COPG2, COPS2, COPS3, COPS4, COPS7B, COPZ1, CORO1B, CORO1C, CORO2A, COTL1, COX4I1, COX5A, COX6B1, CPD, CPNE1, CPNE3, CPOX, CPPED1, CPS1, CPSF2, CPSF6, CPSF7, CPT2, CPVL, CRABP2, CRAT, CRELD1, CRK, CRKL, CRTAP, CRYL1, CRYM, CRYZ, CS, CSDE1, CSE1L, CSNK1A1, CSNK2A2, CSNK2B, CSRP2, CSTB, CSTF2T, CSTF3, CTBP1, CTH, CTNNA1, CTNNB1, CTNNBL1, CTNND1, CTPS1, CTPS2, CTSA, CTSB, CTSC, CTSD, CTSL, CTSZ, CTTN, CUBN, CUL1, CUL2, CUL3, CUL4B, CUL5, CUTA, CYB5A, CYB5B, CYB5R3, CYC1, CYCS, CYFIP1, CYP2S1, CYP51A1, CYRIB, CZIB, DAD1, DAG1, DAP3, DARS1, DAZAP1, DBI, DBN1, DBNL, DBT, DCAF7, DCD, DCPH1, DCTD, DCTN1, DCTN2, DCTN3, DCTN4, DCXR, DDAH1, DDAH2, DDB1, DDI2, DDOST, DDRGK1, DDT, DDX1, DDX17, DDX18, DDX19B, DDX39B, DDX3X, DDX3Y, DDX42, DDX46, DDX47, DDX49, DDX5, DDX6, DECR1, DEK, DENR, DERA, DFFA, DGAT1, DHCR24, DHCR7, DHRS7B, DHX15, DHX30, DHX32, DHX36, DHX9, DIABLO, DIAPH1, DIS3, DKC1, DLAT, DLD, DLGAP4, DLST, DNAJA1, DNAJA2, DNAJA3, DNAJB1, DNAJB11, DNAJC10, DNAJC13, DNAJC17, DNAJC19, DNAJC2, DNAJC3, DNAJC8, DNM1L, DNM2, DNM3, DNMBP, DNPEP, DNPH1, DPH5, DPM3, DPP3, DPP7, DPY30, DPYSL2, DPYSL3, DRAP1, DRG1, DRG2, DSC2, DSG2, DSP, DSTN, DTNA, DUSP3, DUSP9, DYNC1H1, DYNC1I2, DYNC1LI1, DYNC1LI2, DYNLL1, DYNLRB1, DYNLT1, DYSF, ECH1, ECHDC1, ECHS1, ECI1, ECI2, ECPAS, EDC4, EEA1, EEF1A1, EEF1B2, EEF1D, EEF1E1, EEF1G, EEF2, EEPD1, EFTUD2, EGFR, EHD1, EIF1AY, EIF1B, EIF2B3, EIF2B4, EIF2S1, EIF2S2, EIF2S3, EIF3A, EIF3B, EIF3C, EIF3D, EIF3E, EIF3F, EIF3G, EIF3H, EIF3I, EIF3J, EIF3K, EIF3L, EIF3M, EIF4A1, EIF4A2, EIF4A3, EIF4B, EIF4E, EIF4EBP1, EIF4G1, EIF4G2, EIF4H, EIF5, EIF5A, EIF5B, EIF6, ELAVL1, ELMOD2, ELOB, ELOC, ELOVL1, EMC1, EMC4, EMD, EML4, ENAH, ENO1, ENO2, ENOPH1, ENSA, EPB41L2, EPCAM, EPHX1, EPHX2, EPN1, EPPK1, EPRS1, EPS15L1, EPS8L2, ERGIC1, ERH, ERLIN1, ERLIN2, ERMP1, ERO1A, ERP29, ERP44, ESD, ESYT1, ESYT2, ETF1, ETFA, ETFB, ETHE1, EWSR1, EXOC6B, EXOC7, EZR, F11R, FABP1, FABP3, FABP5, FADS2, FAF2, FAH, FAHD2A, FAHD2B, FAM107B, FAM114A1, FAM151A, FAM162A, FAM3C, FAM50A, FARP1, FARSA, FARSB, FASN, FBL, FBLN1, FBXO2, FBXO6, FDFT1, FDPS, FDX1, FEN1, FERMT2, FGA, FGB, FGG, FH, FIP1L1, FIS1, FKBP10, FKBP11, FKBP1A, FKBP2, FKBP3, FKBP4, FKBP8, FLG2, FLII, FLNA, FLNB, FLNC, FLOT1, FLOT2, FLRT3, FN1, FNTA, FREM2, FSCN1, FTCD, FTL, FTO, FTSJ3, FUBP1, FUBP3, FUCA1, FUCA2, FUS, FXR1, FXR2, G3BP1, G3BP2, G6PD, GAA, GALC, GALE, GALK1, GALM, GALNT2, GALT, GAMT, GANAB, GAPDH, GAPVD1, GART, GATD3, GATM, GBA1, GBF1, GCA, GCAT, GCHFR, GCLC, GCN1, GDI1, GDI2, GEMIN7, GET3, GFM1, GFPT1, GFUS, GGCX, GIGYF2, GIT1, GLA, GLB1, GLDC, GLG1, GLO1, GLOD4, GLRX, GLRX3, GLRX5, GLS, GLT8D1, GLUD1, GLUL, GM2A, GMPPA, GMPPB, GMPS, GNA11, GNAI2, GNAI3, GNAS, GNB1, GNB2, GNG12, GNG5, GNL1, GNPAT, GNPDA1, GNPNAT1, GNS, GOLGA2, GOLGA5, GOLGB1, GOLIM4, GOLM1, GOLPH3, GORASP2, GOSR1, GOSR2, GOT1, GOT2, GPC3, GPD2, GPHN, GPI, GPS1, GPT2, GPX1, GPX4, GPX8, GRB2, GRHPR, GRPEL1, GRWD1, GSK3B, GSKIP, GSN, GSPT1, GSR, GSTA2, GSTCD, GSTK1, GSTO1, GSTP1, GTF2I, GTPBP1, GYS1, H1-0, H1-10, H1-3, H1-5, H2AC4, H2AX, H2AZ1, H2BC12, H3-3A, H3C1, H4C1, HACD3, HACL2, HADH, HADHA, HADHB, HAGH, HARS1, HAT1, HBS1L, HCFC1, HDAC2, HDGF, HDGFL2, HDHD2, HDHD5, HDLBP, HEATR3, HEBP1, HEBP2, HEXA, HEXB, HGS, HIBADH, HIBCH, HINT1, HINT2, HK1, HLA-C, HM13, HMBS, HMGA1, HMGB1, HMGB2, HMGB3, HMGCL, HMGCS1, HMGCS2, HMOX2, HNRNPA0, HNRNPA1, HNRNPA2B1, HNRNPA3, HNRNPAB, HNRNPC, HNRNPD, HNRNPDL, HNRNPF, HNRNPH1, HNRNPH2, HNRNPH3, HNRNPK, HNRNPL, HNRNPM, HNRNPR, HNRNPU, HNRNPUL1, HNRNPUL2, HOOK3, HP1BP3, HS1BP3, HS2ST1, HSBP1, HSD17B10, HSD17B12, HSD17B4, HSDL2, HSP90AA1, HSP90AB1, HSP90B1, HSPA14, HSPA1B, HSPA4, HSPA5, HSPA8, HSPA9, HSPB1, HSPD1, HSPE1, HSPG2, HSPH1, HUWE1, HYOU1, HYPK, IARS1, IARS2, IDE, IDH1, IDH2, IDH3A, IDI1, IFT27, IGF2BP1, IGF2BP2, IGF2BP3, IGF2R, IGSF1, IKBIP, ILF2, ILF3, ILK, ILKAP, IMMT, IMPA1, IMPDH2, INF2, IPO4, IPO5, IPO7, IPO9, IQGAP1, IQGAP2, IRF3, IRGQ, ISG15, ISOC1, IST1, ISYNA1, ITGAV, ITGB1, ITM2B, IVD, IWS1, JPT1, JUP, KANK4, KARS1, KCMF1, KCTD12, KDELR2, KDM1A, KHDRBS1, KHSRP, KIF1B, KIF3B, KIF5B, KLC1, KLC4, KPNA2, KPNA3, KPNA4, KPNA6, KPNB1, KTN1, KYAT3, KYNU, L2HGDH, LACTB2, LAGE3, LAMB1, LAMC1, LAMP1, LAMP2, LAMTOR3, LAMTOR5, LAP3, LARP1, LARP4, LARS1, LAS1L, LASP1, LBR, LCP1, LDAH, LDHA, LDHB, LETM1, LGALS2, LGALS3, LHPP, LIG3, LIMS1, LIN28A, LIN7A, LLGL1, LMAN1, LMAN2, LMF2, LMNA, LMNB1, LMNB2, LONP1, LPGAT1, LPP, LRBA, LRP1, LRP2, LRPAP1, LRPPRC, LRRC1, LRRC47, LRRC59, LRRFIP1, LSM1, LSM14A, LSM2, LSM3, LSM4, LSM6, LSM7, LSM8, LSS, LTA4H, LUC7L, LUC7L2, LUC7L3, LYPLA1, LYPLA2, M6PR, MACF1, MACROD1, MACROH2A1, MACROH2A2, MAGED1, MAGED2, MAGOHB, MAGT1, MAN2A1, MAN2B1, MANBA, MANF, MAP1B, MAP2K1, MAP2K2, MAP2K3, MAP2K4, MAP2K6, MAP4, MAPK1, MAPK12, MAPK14, MAPRE1, MARCKS, MARCKSL1, MAT1A, MAT2A, MATR3, MAVS, MBD3, MBOAT7, MCCC1, MCCC2, MCFD2, MCM3, MCM4, MCTS1, MDH1, MDH2, MDK, MDP1, ME2, MEAK7, MED23, MESD, METTL14, MFGE8, MGAT1, MGST2, MIA3, MICAL1, MIF, MIX23, MLEC, MMS19, MMUT, MOB1B, MOGS, MON2, MOV10, MPC2, MPDU1, MPST, MPZL1, MRC2, MRE11, MRPL10, MRPL12, MRPL15, MRPL24, MRPL4, MRPL43, MRPL44, MRPL46, MRPL47, MRPL49, MRPL9, MRPS22, MRPS27, MRPS28, MRPS30, MRPS31, MRPS35, MRPS9, MSH2, MSH6, MSI1, MSI2, MSMO1, MSN, MT-ATP8, MT-CO2, MTAP, MTCH2, MTHFD1, MTHFD1L, MTHFS, MTOR, MTPN, MTREX, MTTP, MVD, MVK, MXRA7, MYADM, MYBBP1A, MYCBP, MYDGF, MYG1, MYH10, MYH14, MYH9, MYL12B, MYL4, MYL6, MYL9, MYO18A, MYO1B, MYO1C, MYO1D, MYO6, MYOF, NAA10, NAA15, NACA, NAE1, NAGA, NAGK, NAGLU, NAMPT, NANS, NAP1L1, NAP1L4, NAPA, NAPRT, NARS1, NASP, NAXE, NBAS, NCAPD2, NCBP1, NCKAP1, NCLN, NCSTN, NDRG1, NDRG2, NDUFA5, NDUFS1, NDUFS3, NDUFS8, NDUFV2, NECTIN2, NEDD4L, NEDD8, NELFE, NEU1, NFATC2, NFKB2, NFYC, NHERF1, NHLRC2, NHP2, NIBAN2, NIF3L1, NIPSNAP1, NIT2, NLN, NLRP2, NME1, NME2, NMT1, NNT, NOMO2, NONO, NOP2, NOP56, NOP58, NPC1, NPC2, NPEPL1, NPEPPS, NPLOC4, NPM1, NQO1, NQO2, NRAS, NRBP1, NSDHL, NSF, NSFL1C, NSUN2, NT5C, NT5C2, NT5DC1, NT5DC2, NTMT1, NTPCR, NUBP1, NUBP2, NUCB1, NUCB2, NUCKS1, NUCLEOLIN, NUDC, NUDCD3, NUDT1, NUDT16, NUDT21, NUDT4, NUMA1, NUP133, NUP210, NUP214, NUP62, NUP93, NUP98, NUTF2, NXN, OAT, OCIAD1, OCLN, ODC1, OGA, OGDH, OGFR, OLA1, OPA1, ORC3, ORMDL3, OSBP, OSBPL10, OSBPL9, OSTC, OSTF1, OTUB1, OXCT1, OXSR1, P3H1, P3H3, P3H4, P4HA1, P4HA2, P4HB, PA2G4, PABPC1, PABPC4, PABPN1, PACSIN2, PAFAH1B1, PAFAH1B2, PAFAH1B3, PAICS, PAIP1, PAK1, PAK2, PALM2AKAP2, PALS1, PAPSS1, PAPSS2, PARD6B, PARK7, PARP1, PARVA, PAWR, PBDC1, PBX1, PC, PCBD1, PCBP1, PCBP2, PCCA, PCCB, PCK2, PCMT1, PCNA, PCNP, PCNT, PCYOX1, PCYT1A, PCYT2, PDAP1, PDCD10, PDCD5, PDCD6, PDCD6IP, PDE5A, PDHA1, PDHB, PDHX, PDIA3, PDIA4, PDIA5, PDIA6, PDLIM1, PDLIM2, PDLIM5, PDLIM7, PDXDC1, PDXK, PDZK1, PEA15, PEBP1, PEF1, PEG10, PELO, PELP1, PEPD, PEX19, PFAS, PFDN1, PFDN2, PFDN4, PFDN5, PFDN6, PFKL, PFKM, PFKP, PFN1, PFN2, PGAM1, PGD, PGK1, PGLS, PGM1, PGM2, PGM3, PGP, PGPEP1, PGRMC1, PGRMC2, PHB1, PHB2, PHGDH, PHPT1, PI4KA, PICALM, PIGU, PIP, PIP4K2C, PITPNB, PITRM1, PKM, PLA2G12B, PLAA, PLBD2, PLCB3, PLCD1, PLCG1, PLCH1, PLD3, PLEC, PLIN3, PLOD1, PLOD3, PLS3, PMM2, PMPCA, PMPCB, PMVK, PNN, PNP, PNPT1, PODXL, POGLUT2, POGLUT3, POLDIP2, POLR2C, PON2, POR, PPA1, PPA2, PPAT, PPFIBP1, PPFIBP2, PPIA, PPIB, PPID, PPIG, PPIL1, PPL, PPM1B, PPM1F, PPM1G, PPME1, PPP1CA, PPP1R12A, PPP1R14B, PPP1R7, PPP1R8, PPP2CA, PPP2R1A, PPP2R1B, PPP2R2A, PPP2R5D, PPP3CB, PPP4C, PPP4R3A, PPP6R3, PPT1, PPT2, PRCP, PRDX1, PRDX2, PRDX3, PRDX4, PRDX5, PRDX6, PREP, PRKAG1, PRKAR1A, PRKAR2A, PRKCD, PRKCI, PRKCSH, PRKDC, PRKRA, PRMT1, PRMT5, PROM1, PRP4K, PRPF19, PRPF31, PRPF4, PRPF40A, PRPF6, PRPF8, PRPS1, PRPSAP2, PRRC1, PRUNE1, PRXL2A, PSAP, PSAT1, PSMA1, PSMA2, PSMA3, PSMA4, PSMA5, PSMA6, PSMA7, PSMB1, PSMB2, PSMB3, PSMB4, PSMB5, PSMB6, PSMB7, PSMC1, PSMC2, PSMC3, PSMC4, PSMC5, PSMC6, PSMD1, PSMD11, PSMD12, PSMD13, PSMD14, PSMD2, PSMD3, PSMD4, PSMD5, PSMD6, PSMD7, PSMD8, PSMD9, PSME1, PSME2, PSME3, PSME4, PSPC1, PSPH, PTBP1, PTBP3, PTCD3, PTGES3, PTGIS, PTGR1, PTGR2, PTK2, PTK2B, PTK7, PTMA, PTPA, PTPMT1, PTPN11, PTPN9, PTPRF, PTRH2, PTRHD1, PTTG1IP, PUDP, PUF60, PUS1, PXDN, PXN, PYCR1, PYCR2, PYGB, PYGL, PYM1, QDPR, QPRT, RAB10, RAB11B, RAB11FIP1, RAB14, RAB18, RAB1A, RAB1B, RAB21, RAB2A, RAB34, RAB35, RAB3B, RAB3D, RAB3GAP1, RAB4A, RAB5B, RAB5C, RAB6A, RAB6C, RAB7A, RAB8A, RAB8B, RABL3, RABL6, RAC1, RACK1, RAD23A, RAD23B, RAD50, RAE1, RALA, RALY, RAN, RANBP1, RANBP2, RANGAP1, RAP1A, RAP1B, RAP1GDS1, RAP2A, RAP2B, RAP2C, RARS1, RARS2, RASA1, RBBP4, RBM12, RBM14, RBM25, RBM3, RBM39, RBM4, RBM8A, RBMX, RBP1, RBP4, RBPMS, RBX1, RCC1, RCC2, RCN1, RCN2, RDH11, RDH14, RDX, REEP5, REEP6, RELA, RETREG3, RFC5, RGN, RHEB, RHOA, RHOC, RHOG, RHOT2, RIC8A, RILPL1, RIMOC1, RMND1, RNASET2, RNH1, RNPEP, RNPS1, RO60, ROCK1, ROR1, RPA1, RPA2, RPA3, RPL10, RPL10A, RPL11, RPL12, RPL13, RPL13A, RPL14, RPL15, RPL17, RPL18, RPL18A, RPL19, RPL21, RPL22, RPL23, RPL23A, RPL24, RPL26, RPL27, RPL27A, RPL28, RPL29, RPL3, RPL30, RPL31, RPL32, RPL34, RPL35, RPL35A, RPL36, RPL36A, RPL37A, RPL38, RPL4, RPL5, RPL6, RPL7, RPL7A, RPL8, RPL9, RPLP0, RPLP1, RPLP2, RPN1, RPN2, RPRD1A, RPRD1B, RPS10, RPS11, RPS12, RPS13, RPS14, RPS15, RPS15A, RPS16, RPS17, RPS18, RPS19, RPS2, RPS20, RPS21, RPS23, RPS24, RPS25, RPS26, RPS27, RPS27A, RPS27L, RPS28, RPS3, RPS3A, RPS4X, RPS5, RPS6, RPS6KA3, RPS7, RPS8, RPS9, RPSA, RRAS2, RRBP1, RRS1, RSL1D1, RSU1, RTCA, RTCB, RTN4, RTRAF, RUFY3, RUVBL1, RUVBL2, S100A10, S100A11, S100A13, S100A14, S100A16, SACM1L, SAE1, SAFB, SAMHD1, SAMM50, SAP18, SAR1A, SAR1B, SARM1, SARNP, SARS2, SART3, SBDS, SCAMP1, SCAMP2, SCAMP3, SCAMP4, SCARB1, SCARB2, SCD, SCFD1, SCO1, SCOC, SCP2, SCPEP1, SCRN1, SCYL1, SCYL2, SDC4, SDCBP, SDHA, SDHB, SDR39U1, SEC11A, SEC13, SEC16A, SEC22B, SEC23A, SEC23B, SEC23IP, SEC24A, SEC24B, SEC24C, SEC24D, SEC31A, SEC61A1, SEC61B, SEC61G, SEC63, SELENBP1, SEPHS1, SERBP1, SERPINA1, SERPINB6, SERPINB9, SERPINE2, SERPINH1, SESTD1, SET, SETD3, SF1, SF3A1, SF3A2, SF3A3, SF3B1, SF3B2, SF3B3, SF3B4, SF3B5, SFPQ, SFXN1, SGTA, SH3BGRL, SH3BGRL3, SH3GL1, SH3GLB1, SHMT2, SHPK, SHTN1, SKIC3, SKIC8, SKP1, SLC12A9, SLC16A1, SLC16A2, SLC1A1, SLC1A5, SLC25A1, SLC25A11, SLC25A13, SLC25A20, SLC25A24, SLC25A3, SLC25A4, SLC25A5, SLC25A6, SLC2A1, SLC2A3, SLC30A1, SLC31A1, SLC39A14, SLC3A2, SLC75A1, SLC7A5, SMAD9, SMARCA1, SMARCA4, SMARCC1, SMARCC2, SMC3, SMCHD1, SMS, SNAP23, SNCA, SND1, SNRNP200, SNRNP70, SNRPA, SNRPA1, SNRPB, SNRPB2, SNRPC, SNRPD1, SNRPD2, SNRPD3, SNRPE, SNRPF, SNTB1, SNU13, SNX1, SNX12, SNX2, SNX3, SNX4, SNX5, SNX6, SNX8, SNX9, SOAT1, SOD1, SOD2, SON, SORD, SPAG9, SPARC, SPART, SPATS2L, SPCS1, SPCS2, SPINT1, SPNS1, SPR, SPTAN1, SPTBN1, SPTBN2, SPTLC1, SPTLC2, SPTLC3, SQLE, SQSTM1, SRC, SRGAP1, SRI, SRM, SRP14, SRP19, SRP54, SRP68, SRP72, SRP9, SRPRA, SRPRB, SRRM1, SRRM2, SRRT, SRSF1, SRSF11, SRSF2, SRSF3, SRSF4, SRSF5, SRSF7, SRSF9, SSB, SSBP1, SSR1, SSR3, SSR4, SSRP1, SSU72, ST13, STAM, STAT1, STAT2, STAT3, STAU1, STIM1, STIP1, STK24, STK26, STMN1, STOML2, STRAP, STT3A, STT3B, STUB1, STX12, STX18, STX3, STX7, STXBP2, SUB1, SUCLA2, SUCLG1, SUCLG2, SUGT1, SULT1A4, SULT1E1, SUMF2, SUMO3, SUN2, SUPT16H, SUPT6H, SURF4, SUSD2, SWAP70, SYAP1, SYMPK, SYNCRIP, SYPL1, TAB2, TAGLN, TAGLN2, TALDO1, TARDBP, TARS1, TATDN1, TAX1BP3, TBC1D13, TBC1D23, TBCA, TBCB, TCERG1, TCOF1, TCP1, TDP2, TECR, TES, TEX10, TF, TFCP2, TFG, TFRC, TGOLN2, THOP1, THRAP3, THUMPD1, THUMPD3, TIA1, TIGAR, TIMCC, TIMM13, TIMM44, TIMM50, TIPRL, TJP1, TJP2, TKFC, TKT, TLN1, TLN2, TM9SF2, TM9SF3, TM9SF4, TMED10, TMED2, TMED4, TMED5, TMED7, TMED9, TMEM120A, TMEM165, TMEM192, TMEM214, TMEM263, TMEM33, TMEM41A, TMEM97, TMOD3, TMPO, TMT1A, TMT1B, TMTC3, TMX1, TMX2, TMX3, TNPO1, TNPO2, TNPO3, TOM1, TOMM20, TOMM22, TOMM34, TOMM70, TOP1, TOP2B, TOR1AIP1, TOR1AIP2, TP53BP1, TPD52, TPD52L2, TPI1, TPM1, TPM3, TPM4, TPP1, TPP2, TPR, TPT1, TRA2B, TRAP1, TRAPPC3, TRIM25, TRIM28, TRIM71, TRIP10, TRIP6, TRMT10C, TRMT112, TRNT1, TSG101, TSLIG3B, TSN, TSNAX, TSPAN6, TSPAN9, TSR1, TST, TTC38, TTLL12, TTR, TUBA1A, TUBA1B, TUBA1C, TUBB, TUBB2A, TUBB2B, TUBB3, TUBB4A, TUBB4B, TUBB6, TUFM, TWF2, TXN, TXNDC12, TXNDC17, TXNDC5, TXNL1, TXNRD1, U2AF1, U2AF2, U2SURP, UBA1, UBA2, UBA3, UBA6, UBAP2L, UBE2D3, UBE2H, UBE2I, UBE2K, UBE2L3, UBE2M, UBE2N, UBE2O, UBE2V1, UBE3A, UBFD1, UBLCP1, UBQLN1, UBQLN2, UBQLN4, UBR4, UBTF, UBXN1, UBXN4, UBXN7, UCHL1, UCHL3, UFD1, UFL1, UFM1, UGDH, UGGT1, UGP2, UMPS, UNC45A, UPF1, UQCRC1, UQCRC2, UQCRFS1, UQCRH, USO1, USP10, USP11, USP14, USP39, USP5, USP7, USP9X, UTRN, VAC14, VAMP3, VAPA, VAPB, VARS1, VASP, VAT1, VAT1L, VAV2, VBP1, VCL, VCP, VDAC1, VDAC2, VDAC3, VIL1, VIM, VKORC1, VPS25, VPS26A, VPS28, VPS29, VPS33B, VPS35, VPS4B, VSNL1, VTA1, VTN, VWA5A, WARS1, WASF2, WDFY1, WDR1, WDR18, WDR82, XPNPEP1, XPO1, XPO5, XPO7, XPOT, XRCC1, XRCC5, XRCC6, XRN2, XTBD1, XYLB, YAP1, YARS1, YARS2, YBX1, YBX3, YIPF6, YKT6, YTHDF1, YTHDF3, YWHAB, YWHAE, YWHAG, YWHAH, YWHAQ, YWHAZ, ZC3H15, ZC3H18, ZC3H4, ZMPSTE24, ZNF207, ZPR1, ZRANB2, ZYX

Column: mmc3.xlsx-hiPSCs_All-Unnamed_1
Caption: 74% of these proteins are exosome proteins (GO-CC:0070062) and 22% extracellular matrix proteins (GO-CC:0031012) (**Data S2**)  Data S2. Secretome Proteomic Data Analysis, Related to Figure 2
Genes (244): ABRACL, ACAA1, ACAT2, ACLY, ACTC1, ACTN4, AHCY, AKR1A1, ALB, ALDH7A1, ALDOA, ALDOC, ANP32A, ANXA1, ANXA2, ANXA5, APEX1, APOA1, APOE, APP, ARHGDIA, ASNS, ATP5F1B, BASP1, BHMT, C1QBP, CAND1, CAP1, CAPZB, CAT, CBX1, CCN2, CCT2, CCT4, CCT5, CCT7, CCT8, CDH2, CFL1, CKB, CLSTN1, CLTC, CLU, COCH, COL18A1, COL1A1, COL1A2, COL2A1, COL3A1, COL6A1, CPSF6, CRABP2, CSE1L, CST1, CST3, CTSD, CTSV, DAG1, DAZAP1, EEF1A1, EEF1B2, EEF1G, EEF2, EFNB2, EIF3A, EIF3F, EIF4A2, EIF5A, ENO1, EZR, FABP5, FASN, FBLN1, FBLN2, FBN2, FLNA, FN1, FSCN1, FSTL1, FUBP1, G3BP1, GANAB, GAPDH, GDI2, GLUD1, GPC4, GPI, GSN, GSTP1, H2AC4, H2AX, HDGF, HMGA2, HMGB1, HMGB2, HMGB3, HNRNPA1, HNRNPA2B1, HNRNPD, HNRNPK, HPX, HSP90AA1, HSP90AB1, HSP90B1, HSPA1B, HSPA4, HSPA5, HSPA8, HSPD1, IDH1, IGFBP2, IGFBP5, ILF2, ILF3, IMPDH2, KHSRP, KPNB1, LAMB1, LAMC1, LDHA, LDHB, LIN28A, LOXL2, LUC7L3, MARCKSL1, MDH2, MDK, MFAP2, MIF, MMP2, MYH10, MYL6, NAP1L1, NPEPPS, NPM1, NUCB1, NUCLEOLIN, NUDC, PA2G4, PAICS, PARK7, PCBP1, PCBP2, PDIA3, PDIA4, PDIA6, PEBP1, PFN1, PGAM1, PGD, PGK1, PGM1, PKM, PLTP, PPIA, PPP1CA, PRDX1, PRDX2, PRDX3, PRDX6, PRTG, PSAP, PSAT1, PSIP1, PSMA4, PSMA8, PSMB3, PTGES3, PXDN, QSOX1, RACK1, RAN, RBBP4, RBMX, RPL10A, RPL3, RPL30, RPLP0, RPLP1, RPLP2, RPS19, RPS20, RPS28, RPS3, RPSA, S100A11, SERPINE2, SERPINF1, SERPING1, SERPINH1, SETSIP, SFPQ, SFRP1, SFRP2, SH3BGRL3, SNRPD3, SPARC, SPP1, SRP9, SSB, STC2, STIP1, STMN1, SUB1, SUMO3, TAGLN, TAGLN2, TALDO1, TBCA, TF, THBS1, TIMP1, TKT, TPI1, TPM3, TSNAX, TTR, TUBA1A, TUBB, TUBB2A, TUBB4A, TXN, TXNRD1, UBA1, UBE2I, UBE2NL, UCHL1, UGDH, UGP2, VCAN, VCL, VCP, VGF, VIM, WDR1, WFDC2, XPO1, XRCC6, XTBD1, YWHAB, YWHAE, YWHAG, YWHAQ, YWHAZ

Column: mmc3.xlsx-hESCs_All-Unnamed_1
Caption: 74% of these proteins are exosome proteins (GO-CC:0070062) and 22% extracellular matrix proteins (GO-CC:0031012) (**Data S2**)  Data S2. Secretome Proteomic Data Analysis, Related to Figure 2
Genes (111): ACTC1, ACTN4, AFP, AGRN, AHCY, AHSG, ALB, ALDH1A1, ALDH9A1, APLP2, APOA1, APOA2, APOA4, APOB, APOC1, APOE, APP, B2M, B4GALT1, BHMT, CAT, CDH2, CFL1, CKB, CLIC1, CLSTN1, CLSTN3, CLU, COL18A1, COL4A2, COL6A1, CST1, CST3, CST4, CTSV, DAG1, EEF2, EIF3F, EIF5A, ENO1, EZR, FBLN1, FGA, FGB, FGG, FLRT3, FN1, FSCN1, FSTL1, GAPDH, GDI2, GOLM1, GPC3, GSN, GSTP1, H2AX, H2BC12, H4C1, HNRNPA1, HNRNPA2B1, HNRNPD, HNRNPK, HPX, HSP90AA1, HSP90AB1, HSPA4, HSPA8, HSPD1, HSPG2, IDH1, IGFBP2, ITIH4, KPNB1, LAMA1, LAMB1, LAMC1, LDHB, MDK, MFAP2, NPM1, NPPB, NUCB1, PDIA3, PFN1, PGK1, PKM, PLTP, PPIA, PRCP, PRSS3, PSAP, PTBP1, RBP4, SERPINA1, SERPINE2, SERPINF1, SERPING1, SPARC, STC2, TF, TKT, TPI1, TTR, TUBB, UGDH, VCAN, VCP, VTN, YWHAE, YWHAQ, YWHAZ
